Paper: PMC7547737
Source: Rummagene, which extracts columns of genes from supplementary tables. Genes are given as human symbols even where the study used another organism, and not in the table's order.

Column: 41598_2020_73835_MOESM2_ESM.xlsx-TZ_exp_1-Gene_names
Caption: 10 min of treatment with TZ or PZ (Supplementary Fig. 4 and Supplementary Table **S1**)  Supplementary Table S1
Genes (87): ACTBL2, ADAM10, ALB, ALCAM, ATP12A, ATP1A2, ATP1B3, BCAM, CEMIP2, CHPT1, CLTC, CSE1L, DAG1, DDR1, DHCR7, DSG2, DSP, EARS2, EGFR, EPHB3, EPHB4, EPPK1, EPRS1, ERBB2, ERBB4, F11R, FAR1, FASN, FLNB, GAPDH, GCN1, HRNR, HSP90AB1, ICAM1, IGSF3, IGSF8, IPO9, ITGAV, JUP, KPNB1, KRIT1, KRT1, KRT10, KRT14, KRT16, KRT17, KRT5, KRT6A, KRT77, KRT9, L1CAM, LGALS1, LGALS8, LSR, MISP, MYH9, NECTIN2, NECTIN4, NEO1, NOTCH3, OCLN, PI4KA, PKP3, PLEC, PLXNB2, PRKDC, PTK7, PTPRF, PTPRK, PVR, RANBP2, SCARB1, SLC25A1, SLC25A3, SLC25A5, SLC3A2, SLC7A5, SPINT1, SPTAN1, SUSD2, TFRC, TIMM21, TMEM132A, TMEM200B, VAPB, VDAC2, XPO1

Column: 41598_2020_73835_MOESM2_ESM.xlsx-TZ_exp_2-Gene_names
Caption: 10 min of treatment with TZ or PZ (Supplementary Fig. 4 and Supplementary Table **S1**)  Supplementary Table S1
Genes (125): ADAM10, AHNAK, ALB, ALCAM, ARG1, ATP12A, ATP1B1, ATP1B3, BCAM, BLTP2, BZW2, CD46, CD9, CDCP1, CEMIP2, CEPT1, CPT1A, CSE1L, DAG1, DCD, DDR1, DHCR7, DNAJB12, DNAJC30, DSG1, DSG2, DSP, EEF2, EGFR, EMD, EPCAM, EPHA2, EPHB3, EPHB4, EPPK1, EPRS1, ERBB2, ERBB4, F11R, FAR1, FASN, FLG2, GAPDH, GCN1, GRB7, H4C1, HRNR, HSP90AB1, HSPA9, HSPB1, ICAM1, IGSF3, IGSF8, IPO9, IQGAP1, ITGAV, JUP, KPNB1, KRT1, KRT10, KRT14, KRT16, KRT17, KRT19, KRT4, KRT5, KRT6A, KRT7, KRT77, KRT8, KRT80, KRT9, LGALS1, LGALS8, LSR, LTN1, MPZL1, MYH1, MYH9, MYO1C, NECTIN2, NECTIN4, NOTCH2, OCLN, OPA1, PCBP1, PI4KA, PKP1, PKP3, PLEC, PLXNB1, PLXNB2, PRKDC, PTGFRN, PTK7, PTPRF, PTPRK, PTPRS, RAB5C, RANBP2, RNF213, S100A14, SCARB1, SEC61B, SLC16A3, SLC25A1, SLC25A3, SLC25A6, SLC3A2, SLC7A5, SPTAN1, SPTBN2, ST14, STAT3, SUSD2, TACSTD2, TECR, TFRC, TIMM21, TUBA4A, VAPB, VASN, VDAC2, XPO1, XPOT

Column: 41598_2020_73835_MOESM2_ESM.xlsx-PZ-Gene_names
Caption: 10 min of treatment with TZ or PZ (Supplementary Fig. 4 and Supplementary Table **S1**)  Supplementary Table S1
Genes (168): ACOT7, ACTBL2, ADAM10, ADAM15, ADAM9, AFDN, AHNAK, ALB, ALCAM, APOD, ARG1, ATG9B, ATP12A, ATP1B1, ATP1B3, ATP5F1A, BCAM, CALML3, CASP14, CD46, CPT1A, CRAT, CSE1L, CTNNB1, DAG1, DBI, DCD, DDR1, DSG1, DSG2, DSG4, DSP, DUSP14, DYNC1H1, ECT2L, EEF2, EGFR, ENO1, EPCAM, EPHB3, EPHB4, EPPK1, EPRS1, ERBB2, ERBB4, F11R, FABP3, FAR1, FASN, FCGBP, FLG2, FLNB, GAPDH, GCN1, H4C1, HEPHL1, HSPA2, HSPA5, HSPA8, HSPA9, HSPB1, IGF2R, IGSF3, IGSF8, IPO4, IPO9, ITGAV, ITGB5, JUP, KRT1, KRT10, KRT14, KRT16, KRT17, KRT222, KRT39, KRT4, KRT40, KRT5, KRT75, KRT77, KRT78, KRT80, KRT9, KRTAP10-10, KRTAP10-11, KRTAP10-12, KRTAP10-3, KRTAP10-4, KRTAP10-9, KRTAP11-1, KRTAP12-1, KRTAP12-3, KRTAP13-1, KRTAP13-2, KRTAP16-1, KRTAP24-1, KRTAP3-1, KRTAP3-2, KRTAP4-3, KRTAP4-4, KRTAP4-7, KRTAP4-8, KRTAP9-6, L1CAM, LAP3, LDHB, LGALS7, LMNA, LRRC15, LSR, LYG2, MAP4, MPRIP, MPZL1, NAV1, NECTIN2, NECTIN4, NOTCH2, NOTCH3, OCLN, PCDH1, PI4KA, PKP1, PKP3, PLCD1, PLD3, PLEC, PLXNB2, PRKDC, PTK7, PTPRF, PTPRU, PVR, RAB5C, RANBP2, RPL23, RPSA, S100A3, SCARB1, SEC16A, SERPINB5, SFN, SLC1A5, SLC25A3, SLC3A2, SLC40A1, SLC44A2, SLC7A5, SPINT1, SPP1, ST14, SUSD2, TACSTD2, TFRC, TGM1, TGM3, TPI1, TRIM33, TUBA4A, VAPB, VDAC2, VSIG8, YWHAB, YWHAE, YWHAG, YWHAQ, YWHAZ
